Paper: PMC7724887
Source: Rummagene, which extracts columns of genes from supplementary tables. Genes are given as human symbols even where the study used another organism, and not in the table's order.

Column: 13148_2020_971_MOESM4_ESM.xlsx-Sheet1-Gene
Caption: methylated also display differential expression levels. For doing so, we used transcriptome data of CD**4**  Additional file 4. Supplementary Table 3. List of genes that were both differentially methylated and differentially expressed in AGM and MAC as defined by the genome-wide array
Genes (146): HLA-DOA, DHX30, PIAS1, GABBR1, MCMDC2, BAZ2B, CYB561D2, COPG1, PACSIN1, SWT1, DEPDC1B, NFATC2, SLC16A1, ADAMTS10, PDE4D, HSF1, SSBP3, DLGAP1, CHN1, TAOK2, AGAP1, SHANK2, DBN1, SPAG9, ATP6V1B1, IRX3, INHBC, SRP54, DTX1, CDC20, FOXP1, ARID5B, OBSCN, CDSN, MYO1A, DSCAML1, RNF150, RUNX1, ZNF17, EPS8L2, SGMS1, NR1D1, ISLR, ALPK1, GALNT2, DGUOK, TCF12, GNL3, WDR6, LZTS1, IL21, CD160, WNT3A, GNB1L, ANO8, KLF10, LAG3, ABCA8, PLAGL1, LZTR1, BCL2A1, ABCG8, IGF2R, ADRA1A, PPT2, MBP, JMJD1C, NRXN2, KIF1A, DNAJA1, TPM1, GALNT8, VAMP1, GAK, TXNL1, KIFC1, PRXL2A, RCE1, SCG5, LRRC1, TMED5, DCC, DISP3, ADAM33, LINGO2, BOC, CAMKK2, VPS41, CTNNA3, GALK2, SYN3, TNS1, AGPAT4, COL11A2, HIRIP3, HEATR1, RNF213, HDAC4, DAXX, CDHR1, SPATA9, TDRKH, DIP2C, SHTN1, WNT3, RGS1, ARG2, DOT1L, TBL3, CHRNA3, PLXND1, BID, CYP20A1, COX11, YAP1, ICOS, TENT5B, PLD5, RUVBL1, ANO6, MAEA, REG3A, ABHD16A, TCF7L2, GAS2L1, MSI2, SENP2, PAN3, ZMIZ1, CORO1C, MRPL13, HCN3, IL31, NES, PRKCZ, TLK1, TMEM88, SH3BP1, DHX36, SLC39A13, ERC1, IRAK2, TNFAIP3, CTTN, CFAP45, EHD4

Column: 13148_2020_971_MOESM3_ESM.xlsx-Supplementary_Table_All_DMP-GeneName
Caption: (Fig. 1f, g). Gene-associated DMP mapped most frequently to gene promoters and gene bodies: **3**  Additional file 3. Supplementary Table 2. List of all identified differentially methylated probes (DMP) as defined by the genome-wide array
Genes (672): PTPN5, ALX4, SPEM2, PPP1R7, JAGN1, TMEM88, PAX1, RGS1, TLL2, EML2, IRF2, IL38, ZNF251, STC1, EHD4, NPBWR2, ELAVL1, FCRL6, ACVRL1, PITPNM1, CAMK1G, CYP2W1, SYNE1, KRTAP11-1, ZNF143, DLG2, SLC6A19, COPG1, ZSCAN10, ZNF628, TMEM53, DSCAML1, C1QTNF7, DHX40, KCNK5, MTF1, TM4SF4, OR4D6, MYLK4, ZNF598, CYP20A1, LGI3, LEP, ULK1, CCDC88A, HSPA1L, LDLRAD3, MKNK2, NFATC2, SPEM1, HECW1, KLF7, FAM162B, MADCAM1, PARD3, KNCN, WDR7, CSTPP1, TSPAN11, DGKA, SLC9C2, SCGB1C1, DEGS2, HDIP1, TGIF2, APOLD1, HSP90AB1, ADARB2, GALNT2, TMEM101, NANOS2, HOXD1, ACKR5, FIGNL1, PLVAP, NMU, LRRC57, MAP2K1, GPD2, UBALD2, FAM13C, PTPRU, DTX1, AJAP1, MMP20, DCC, PRPSAP1, RRAD, ISLR2, CTSZ, PCSK6, LUC7L3, SNRPB2, ABHD16A, PSMB5, CCDC12, OR2AG2, PLXNB2, SNED1, CDSN, TKTL2, SGMS1, OTOP1, TRAPPC12, DOCK6, PACS2, VAC14, ARHGEF10, VCAM1, APOD, PXDN, EHBP1, SCAP, ARVCF, IRF2BP1, SERPINF2, PSD4, NHLH2, RAB38, ITGB7, DISP3, WWTR1, TNIP3, SENP2, TFAP2A, LMOD1, PRSS8, CFAP45, RIOX2, SFRP5, NMUR1, MIDEAS, NSD2, CASZ1, SBNO2, TNS3, ZNF17, SAMM50, RSBN1L, DDX5, PPM1B, ADISSP, BBS9, GALNT8, DMC1, PML, PIK3CD, ATP13A2, ALDH1A3, SLC39A10, ANK2, TNF, SOX5, TCF25, DBN1, ASPH, GUCY1A1, CIB2, RAD51B, INHBC, NLRP8, GSE1, ARID5A, SASH1, STK39, LASP1, SERF2, ABTB2, DCHS1, HAUS5, ACTC1, PTK2, COL11A2, NOTCH4, PRKCB, CRKL, MCPH1, ETS1, FHDC1, CPA1, JMJD1C, DENND1C, NMB, PRR35, ARG2, ADGRB1, HAL, HELZ2, GPR152, IL7, RNF213, SPDL1, TMBIM6, CBX6, HIPK4, SOX7, TSPAN5, UTP3, TIGD3, MEGF6, ABCA2, ITGA3, NUB1, FYB1, MRPL15, SCEL, SPIRE2, APH1B, LLGL2, SRGAP3, MB21D2, ABCA8, ZNF821, LETM1, ING3, WDR6, SETD1B, FOXN1, KIF1A, ASB1, TNRC18, VGLL4, SACK1F, KDM2A, SHTN1, TNFAIP2, VDAC1, TLK1, PTPN14, PTP4A3, UPF2, HGFAC, UQCRQ, C1orf167, MT4, MACROD1, SPATS2L, CDK12, LHPP, GNPTAB, CHN1, TAPBPL, IRAK2, RGL2, EIPR1, TDRKH, CDC42BPG, BID, IRF4, ZFHX4, MYO1A, IGSF11, BCL2L1, MSI2, KIAA1217, GAS2L1, PSMB4, MET, MUCL3, PAX7, SLC13A4, OR6F1, KRT2, FAM107A, EGFR, CENPP, TP53TG5, RTL1, B3GAT1, MBP, ZC3H12A, CHADL, MAPK4, TMCC2, SMOC1, CDC27, ICOS, TAS2R16, STON2, KIAA0513, KRT85, GPR142, LRP5, CDKL2, SLC2A7, DMRTC2, TTC9B, BDKRB1, PPIF, WDR45B, SEC24D, SYNDIG1, KATNIP, PTPRN2, DLD, KIFC1, IL21, NLRC3, DNAH17, ADAD1, CDHR5, DHX36, CDK8, MORC2, ATP6V1H, GNL2, TSSK4, MTMR7, DOT1L, ASPG, CNNM3, CHRNA3, CLDND2, CARMIL2, RIF1, MROH5, GOLM2, PNLDC1, EPS8L2, PRKAR1B, SLN, RUNX3, RNF220, SPART, ADCY5, KRT23, EYA1, TCF23, OSBPL8, PRXL2A, RUVBL1, IL31, LSMEM2, BAZ2B, COL26A1, DNAH11, VANGL2, SLC6A11, ST6GALNAC6, KRT7, CCL24, GRM3, DAXX, APOB, PNPLA1, CTTN, RYK, TCIM, RAB11FIP3, PRSS50, SLC17A1, CABP1, STIM1, PAFAH1B3, OLFML2B, RASSF4, CDH4, NMNAT2, THADA, SLC75A1, ALPK1, CASQ2, NPAP1, RASGEF1A, GLIS2, DAZAP2, PI15, CREM, LUC7L, MSGN1, LINGO4, BTBD10, KCNC3, KCNK7, GPR15, CTSG, KIAA1549L, BATF2, TRAM2, ATP6V1B1, GMPPB, IRX3, AAGAB, ADAMTS12, ARHGEF33, ITCH, AP1M2, PHF21A, MAD1L1, CYFIP1, CCBE1, TLE3, NTM, HOXA10, HIKESHI, LURAP1L, MICB, FSTL3, PCDH1, RFC1, UAP1, HIVEP2, KRT78, MAST1, CEP295NL, PPCDC, OR51L1, GLRB, GLI3, IGF2BP2, PITPNC1, POLE, IGDCC3, CHLSN, IGF2BP1, GNB1L, ERMN, SEPHS1, TRIM15, PLAGL2, PNLIPRP1, TTC17, GRM4, DEPDC1B, DLL4, S100A5, BAP1, FOXS1, GPRIN1, ZNF683, LMO4, PRMT1, IGF2R, GRK7, DNMBP, CAND1, CLNK, GP9, MMUT, RASA3, PLCB1, L3MBTL1, VWA5B2, VWCE, NAV1, FABP9, HCN3, SCG5, ITPK1, ATMIN, OVOL1, PEBP4, PNPLA7, STAT4, PPT2, RUSC2, TUBGCP2, KIF26A, RRAGC, NOX5, PLPP3, RAB17, ANO8, SRI, TECTB, RETREG1, ITPKB, TNFAIP3, ARTN, KIF3B, HIP1R, SLC4A11, RBM34, GRB2, SACM1L, EEPD1, PHETA1, CNR1, SLC25A41, PRAMEF12, CCDC54, CDC20, BBS2, PRDM16, CRABP2, MFHAS1, FAM222A, POU2F3, SRSF3, ACOT11, CLASP1, GALK2, TRIM27, ADSS1, CLEC7A, SLC25A33, B3GALT4, ITGB1BP1, MYO1D, EFEMP2, MEOX1, LZTS1, WDR64, ABCG8, CCDC181, TSSC4, SOD3, DUSP11, TFIP11, SRP54, CHRM1, RWDD2B, CLDN19, PRR15L, LIF, TICAM2, LAG3, GPRIN3, WTIP, MCTP1, NXPH4, NID1, PYGM, EXOC6, TAMALIN, ERI3, DES, PLD5, SMAD9, CANX, ARK2N, IL13, PLXNA2, CACNA2D2, CADM1, DENND3, CERS6, AIG1, ZNF536, PRCP, RCE1, CSF2, CDH18, SLFN12L, DGUOK, UNC93B1, GGA3, IL36R, ZBTB16, HSPB8, NR1D1, SYCN, SHCBP1, NHLH1, ADD2, LCOR, PCBD1, METTL9, AMACR, AHCYL1, URI1, C5orf58, SNX29, VIT, PYCARD, SRD5A1, ZDHHC17, SND1, OOSP2, TRIM26, CREB3L3, A2M, ZFP37, DEFB124, ALG11, CEP170B, GDF10, CCSER1, DNAJB1, LRRC1, ZNF641, TMEM182, WNT10A, SEMA6A, RHOBTB3, IGF1R, SLIT3, MMP26, CRP, LINGO2, GNAS, SLC1A7, ASB16, C17orf75, RNF150, PITX2, AP1S1, SLC39A13, SIGIRR, RARA, TXNL1, TBX2, MLF2, ZNF26, PRKCZ, TRIM71, DLGAP1, ANO6, IQCE, TRAP1, CALR, RIMS1, PIM3, CCDC124, HOXA11, GDF2, CNPY4, PLEKHA2, ARSB, INHBA, PRKCA, PDE2A, C3orf70, COX11, TNS1, TBX5, TMEM242, LZTR1, AGAP1, HHAT, SRSF1, FKBP8, SLC16A1, LRP1, FAM180B, ATXN7L1, SORBS2, NCAM1, THAP2, R3HCC1, SUSD2, ELL2, PTPRJ, ISLR, F5, FITM1, NOB1, SLC25A39, CENPV, DYNLRB2, TPCN2, GRIK3, CDKAL1, ALDH1B1, SCFD1, HDAC4, HIVEP3, BHLHE40, VARS1, GAS7, KNOP1, MCMDC2, RBPMS, C2CD5, SLC12A7, GINS2, S100A1, CD248, PIP5K1C, NCR3LG1, MBD3, CFAP70

Column: 13148_2020_971_MOESM5_ESM.xlsx-Sheet1-Gene
Caption: following manufacturer’s instructions. Bisulfited DNA (1 µl) was amplified by PCR (see Additional file **5**)  Additional file 5. Supplementary Table 4. List of primers used for pyrosequencing
Genes (11): NFKB1, ICOS, NPRL2, FOXP1, LTA, SGMS2, MAPK12, KITLG, PRKCZ, MAPKAP1, RUNX3
